Paper: PMC8740446
Source: Rummagene, which extracts columns of genes from supplementary tables. Genes are given as human symbols even where the study used another organism, and not in the table's order.

Column: 12935_2021_2419_MOESM3_ESM.docx-0-Oncogene; 12935_2021_Article_2419.nxml--Oncogene
Caption: patients in the center of the samples. The twelve center-specific variants genes identified were: TRAF**3**  Additional file 3: Table S3. Exome sequences data with the summary for the center and periphery-specific variants detected in all patients
Genes (9): GSE1, MUC16, TP73, APC2, KMT2C, FN1, CREB3L1, PDE4DIP, MUC6
